Source: Rummagene, which extracts columns of genes from supplementary tables. Genes are given as human symbols even where the study used another organism, and not in the table's order.

Genes (662): SLC17A9, CD74, GCH1, RPAP3, HLA-DQB2, CYYR1, PARP14, CFAP251, HP1BP3, TTLL7, CDH11, ZNF407, ANKLE2, AHRR, ZIC1, CIITA, ZNF716, LUZP2, RNF144B, CIROZ, PAPOLG, DLGAP1, DNAH3, RHOH, ZPLD1, ZMAT4, HLA-B, TBC1D22A, NUDT12, ZNF385B, RIT2, KCNG1, ZIC4, HS2ST1, SERPINB8, EYA4, IKZF3, HLA-DRB5, IL1RAPL1, MYC, PACSIN2, TP53TG3, EDEM1, CDH10, GABRA2, EED, RASSF9, SUCLG1, ASTN2, DYNC1I2, MED13L, DDR2, POU3F4, TRAK1, PEX2, CYP4F11, FLRT2, ADGRL3, GCSAM, IRAG2, TCF3, ITPKB, SLC43A3, H2AC19, PRDM15, CTSE, CDH12, ACO1, SPACA1, TBC1D32, BTG1, MAML1, TMEM132C, RFTN1, TMEFF2, BLK, TRPS1, RERGL, PABPC4L, INPP4B, ADGRD1, DLGAP2, SERPINA9, MCMBP, ZBTB18, INPP5D, SUGCT, CYTH1, NOL9, IKZF1, XBP1, H2AC11, MAF, ETS1, GRM8, SLC6A15, PTPN1, NAPB, CDH2, UQCRFS1, PRR20A, C6orf118, RNF144A, RASSF6, EZR, LRRIQ3, ANKRD62, ERC2, MS4A1, DYRK1A, ACTA1, IL21R, MSR1, ETV1, ATP9B, FAM20C, DACH2, HMGB3, CDKN3, PITRM1, GTF2A1, XRCC5, EFNA5, MAP3K7, NRXN1, RYR2, MCPH1, BCKDHB, STK32B, SLC30A4, CCDC85A, CNR1, DAAM1, FAM222A, KIRREL3, ZFP36L1, FAT3, H4C11, RUBCNL, GPATCH2, CNTNAP5, MAOA, NHLRC1, ADCK1, DTX1, ADAM28, CT83, CRBN, KIF13B, SOX9, SMCHD1, CPEB4, PLXDC2, SYBU, ZNF267, LPP, LMO3, PRIM2, RIPPLY1, PRKG1, TMED2, RAD51AP2, RAP2B, STK17B, DCAF12L2, SPIN4, TMEM131, GRXCR1, TCF4, EHD3, PRKD1, PCDH7, CRPPA, GULP1, GABRD, STARD13, SLC2A5, SOS2, PTPRN2, SUSD1, CIBAR1, SYPL1, RFC1, ACTB, SH3BGRL, NFKBIZ, SLC8A1, N4BP2, MEF2C, MEIS1, AMY1A, JCHAIN, MICOS10-NBL1, PTPRC, CALCR, TOMM20, CRIP1, FLT4, AKAP13, TENM3, PTPRD, BCL6, PDSS2, CACNA2D1, OTOS, PTP4A2, GBE1, COL27A1, LTB, PLCG2, CLEC2D, API5, IRX1, EYA3, CPNE8, LRRN3, HDGFL1, HDX, CCDC141, SETBP1, ZNF608, SGK1, SYT1, B2M, SNTG1, FAM193A, EVI2A, GPC5, AKIRIN2, ELMOD1, PRKCZ, TOP2B, TOX, RPIA, HLA-DQA1, OSBPL10, CDH8, GPAM, CDH19, SI, DUSP2, DMD, ARL4A, CREB5, COXFA4, ARID5B, DGKB, PIM1, ROBO2, LYPLA1, UCK2, RAB27B, CREM, LINGO2, SYN3, IRF8, PCDH9, ALG13, GADD45B, DMRTA1, H2AC6, CAMK2D, MRPL39, CSMD3, PLA2G4A, AR, LRRC4C, SLAMF1, NEGR1, VRK2, H2AC20, PLEKHA2, ZNF675, BHLHE22, AGMO, PDE4B, TMX3, SIAH2, CDH7, EBF1, RAB3IL1, DCAF8L2, BCL11A, DPP10, GNPDA2, SWAP70, BBS12, BCL2, ARRDC3, RIPK2, PARP16, DGCR2, BCR, SALL3, RABGAP1L, TNF, KCNH1, PCLO, PIK3AP1, DSC3, HLA-DRB1, NAALADL2, EPHA7, LRBA, HTR2C, SOCS1, IMPG1, COL11A1, SGPP1, YAP1, CADM2, POM121L12, ATP1B3, RNGTT, PCDH10, CRYAA, HDIP1, PLEKHM1, KLHL1, FOXG1, KRTAP10-10, PAX7, EIF2AK3, CXCR5, LRP1B, IL4I1, ZNF595, NCOA3, SLC35F1, TUSC1, COBL, WDR7, CST5, PCDH20, NTN4, H2AC16, ATP1A1, ADGRB3, SOX5, TECRL, UHRF2, IMMP2L, MSH6, PAX5, RUNX1T1, EFHD1, SGCD, SPRED2, AGA, DRG1, AICDA, GYPC, URB2, NCAM2, CAV3, PIK3C3, NMBR, KIF2B, ZEB2, CD27, CDH18, PPTC7, STX2, OLFM4, POU2AF1, AGPAT3, NUF2, H3C13, CPEB1, ZNF732, PTPRZ1, PPP3R1, ZNF385D, ANAPC1, FHIT, MYBL1, TBCD, H2AC12, GTPBP6, ID4, CTNNA2, PLEKHG1, MDGA2, FHL2, KCNH5, H2BC17, CCDC88C, COL5A2, EPS15, SIX2, TAGAP, PCBP1, FOXO1, PLG, ATXN3L, CTNNA3, SAMD5, PELI1, RFPL4B, RBM5, ZNF626, ZDHHC20, SMIM11, CHID1, DYNC2I1, MDM2, CGGBP1, NCOA1, CSMD1, SLC25A28, CRELD2, KCNJ3, CROCC, ZNF141, HLA-DRA, REG3A, EIF4E3, SMARCAD1, DAOA, ADGRL2, PLAUR, CCSER1, LNPK, PDS5A, KLHL6, EDIL3, CDK14, TCERG1L, NAA15, CD79B, BASP1, P2RX5, TPO, CUL3, WDPCP, CD83, POT1, ID3, SCYL1, RPS29, CNGA3, ARHGAP24, TRIB1, FAM135B, CNTNAP2, PTPRK, H1-3, CABCOCO1, NFIB, PITPNC1, EPHA5, DFFB, CRYBA4, TMEM18, PIK3R3, TIFA, SRSF2, AFF3, MAT2B, IRF4, TCL1A, TAS1R1, H1-4, H3C2, SORCS1, ZBTB20, ADAMTS6, PIM2, BBOX1, PHACTR4, DNAJB6, CELF4, BCL2L11, MYO1E, CUX1, GRIN2A, OR2M5, FBN2, TRAM1L1, CTSO, ZFHX4, CHMP7, HMGA1, HLA-DQB1, MAD1L1, KANK1, TMSB4X, CDH6, PCDH15, FAM53B, SLITRK5, RCSD1, OR2T8, RASA3, HELZ, TMEM229A, SPANXN1, GALNT17, TENM2, MAP2K3, TBC1D4, CDKL1, INPP5A, ARHGAP15, PPP2R5C, CDC42SE2, SNX29, SMOC2, BRINP3, BET1, SLC25A6, NAP1L3, IL4R, ST6GAL1, PRR32, ROBO1, NETO1, IZUMO3, OSR1, PRKN, SEMA3D, DNMT1, ZNF516, KLHL42, ST6GALNAC5, ETV6, CPXCR1, GNAI1, MACROD2, KCNA4, OTOL1, CT45A3, PHLDA1, ANKRD7, UBAC1, LPIN1, NBEA, H1-2, KLF2, CREBBP, ASB13, RBMX2, DYNC2H1, TSPOAP1, VCX, CROT, FAM133A, TAB1, GGT5, BCL7A, DLC1, RASAL1, MFHAS1, ERBB4, C11orf87, EEIG1, MDH1, H4C16, SEMA3A, TOM1L1, KCNIP4, TDRD3, SATB2, CDHR3, SPANXD, RUMY3, CNTN5, CDH9, RIOK1, LMNTD1, DCAF12L1, H2BC21, DDX10, GNA13, HMGN5, EZH2, VMP1, FRMD8, SHF, TBC1D2B, FAM171A1, ANKRD50, STAT6, PRKX, ZNF85, SMARCA1, NXN, SLC41A1, MUC5AC, IL1RAPL2, SDF2L1, DOCK4, MEX3C, ZNF469, RTN4R, RXFP2, GRIK2, CCDC59, SEL1L3, RAPGEF1, HLA-DPB1, PIGG, FBXL13, P2RY8, ESRRG, SMC2, CALN1, BIRC3, AXIN1, UBE2J1, CADM1, HLA-F, PRDM6, HLA-G, THRAP3, FNBP1, NSUN3, LRATD1, HLA-A, H2AC17, IGLL5, ABCA12, DEPDC1, ADIPOQ, QTGAL, S1PR2, TSNARE1, ABLIM1, KLF12, PALM2AKAP2, WEE1, TRDN, BTG2, SLITRK2, DENND1A, FAT4, SLITRK1, TRPC4, RSPO3, WWOX, TNFRSF11B, SH3D19, CASK, ZC4H2, METTL15, GRHPR, KCNT2, CYLD, TCF7L1, KLHL21, ABCA4, SGCZ, CACNA2D3, CXCR4, ELF3, IRF1, LSAMP, NOVA1, C18orf54, KCND2, PCDH18, ZCCHC7
Column: NIHMS1714594-supplement-Supplementary_Tables_1-9.xlsx-Table_S2-Unnamed_9
Caption: cancer histologies including solid tumors and hematological malignancies (Fig 1b, Extended Data Fig 2, **Table S1**)

Genes (333): H2AC8, FAM135B, POU2F2, HDAC7, H3C2, ZNF608, ERICH1, ITPKB, BIRC3, EBF1, PLET1, BCL2, ABCB11, AHCYL1, BCL6, LRP2, STT3A, F2RL2, ACAD8, DMD, TRPS1, PABPC4L, ZFP36L1, B2M, SERPINE3, CXCR5, ZNF577, GRHPR, BTG3, NOTCH2, KMT2C, PDCD1, MSH6, TSPOAP1, DLAT, PAPSS2, ATP8B1, BTG1, PIK3CG, YTHDF2, ELAVL1, CLSTN2, REL, H3C4, FAT1, SRRM2, H2AC6, ZNF534, MORN1, H1-3, LIPH, PCLO, BTK, BCL11A, BRINP3, EZR, NCSTN, ZMYM6, H3C11, H2BC9, DHX33, IGF2BP2, FBXW7, CD274, ARHGAP5, ACTB, TET2, SLC1A4, CEP104, MEF2B, TNFAIP3, PABPC5, H3C3, PPP2R1B, DRG2, MPEG1, ELAC1, CRISPLD1, CFL1, AFF3, KLK13, TAF1, H1-5, ASAP1, KLHL14, CDH19, CXCR4, TBL1XR1, ADAMTS9, NFATC1, PIK3C2G, MC5R, XBP1, DKC1, NARS1, RBFA, FRMD8, CIITA, DDX18, TAS2R16, CACNA1S, GALR1, RHOH, EIF2AK3, BRCA2, PLCL1, MED12, CDH12, MYO15A, XPO1, TBC1D22A, EDIL3, CSMD3, ARID1A, CDKN2A, SGK1, TGFBI, KLHL6, ZNF160, NTM, EPS8, CCND3, DSEL, FOCAD, GK2, RNLS, MRO, TRA2B, NEXMIF, KCND2, KLLN, TLR2, NCOA3, S1PR2, PTEN, CTNNA2, ZCCHC7, TP53, CD79B, PLCG2, POU2AF1, THBD, IMMP2L, H1-4, KMT2D, EP300, PANK1, ATP1B4, DUSP3, ADAMTS16, PRDM1, LRP10, IRF1, H2BC14, P2RY8, GRM7, NFIA, MYD88, LRRN3, IRF8, RHOA, CDKN2B, PAX5, LRP1B, NFRKB, PCDH17, CTNND2, MAGEC2, FAS, MDH1, CD83, ACSS1, CAPZA3, IZUMO3, POU5F1B, BCL7A, PSRC1, H2BC5, LRRTM4, PXDN, WRAP73, FBXO11, TCL1A, COL22A1, H2BC11, CRYAB, BNC2, SPRED2, H2BC12, STAT6, AJAP1, LIPM, CACNA1E, SOCS1, THYN1, H2AC11, CDC50A, VPS8, BCL10, APC, EGR1, H1-2, H3C7, WDPCP, LINGO2, PSD3, SLC38A9, EHBP1, SLC22A16, SLC24A2, GNA13, H3C10, PIM1, KLHL4, H2BC17, ST6GAL1, RIMS2, H3C1, CREBBP, PCSK7, IGLL5, NFKBIA, RASSF9, SI, EZH2, TASOR2, EPHA7, LIPN, H4C12, MAPK4, ADCYAP1, FANCL, STAT3, RER1, MAP3K13, LAMA1, SCML4, KLF10, NCAPD3, H2AC17, NTNG1, TMSB4X, HMCN1, ACTA2, ADAMTS1, MAP2K1, PCDHA6, CEPT1, PPP4C, CCND1, SCYL1, BTG2, PABPC1, DPAGT1, FXYD6, CD70, ZNF649, ACVR2A, BCHE, KLHL25, GSDMC, SYNE2, MEX3C, CARD11, ID3, POM121L2, BCR, LPP, PIK3R1, ZEB2, MYC, MFHAS1, JUNB, ATP11A, CFAP276, USP34, FGFR4, TNFRSF1A, IFIT3, DUSP2, NEDD4L, PLEKHG1, KHDRBS3, RTN4, NOTCH1, COL24A1, FLRT2, IRF4, ACTG1, ATP9B, MAGEB16, RUBCNL, AFF1, TXNL1, NEGR1, CSMD1, MTAP, SMAD4, FOXO1, BACH2, CSMD2, DTX1, POU2F3, PDCD1LG2, FOXP1, BRAF, RNF213, SLITRK1, KLK11, ETS1, RFTN1, HAS2, PIK3CD, IRAG2, CNTNAP2, KRAS, SORCS2, ZFP42, ZNF516, EBF3, CD36, TNFRSF14, CD58, H2AC16, SLC9A4, ZNF678, DFFB, PCSK5, CD53, DNAH5, EFEMP1, MPDZ, KIF2B
Column: NIHMS1714594-supplement-Supplementary_Tables_1-9.xlsx-Table_S5-Unnamed_2
Caption: cancer histologies including solid tumors and hematological malignancies (Fig 1b, Extended Data Fig 2, **Table S1**)

Paper: PMC8678141
